Paper: PMC12553942
Source: Rummagene, which extracts columns of genes from supplementary tables. Genes are given as human symbols even where the study used another organism, and not in the table's order.

Column: sj-pdf-6-imr-10.1177_03000605251387502.pdf-1-Unnamed_0
Genes (6): CCL2, CCL5, CXCL1, CXCL10, CXCL3, CXCL5

Column: sj-pdf-6-imr-10.1177_03000605251387502.pdf-3-Unnamed_0
Genes (7): GDF15, HGF, TGFA, TGFB1, TGFBR1, TGFBR2, TGFBR3
